Gene lists read by software from the paper's tables and supplementary files (Rummagene). Names were converted to human gene symbols, whatever the organism studied; row order is not kept.

Genes (11): HDAC7 HDAC2 HDAC9 HDAC3 HDAC10 HDAC6 HDAC8 HDAC11 HDAC4 HDAC1 HDAC5
Column: medi-100-e26554.nxml--HDACs
Caption: HDACs, except for HDAC2, were correlated with overall survival in HER2-negative GC patients (Table **4**)  Correlation of HDAC mRNA expression with HER2 status of GC patientsHDAC1HDAC2HDAC3HDAC4HDAC5HDAC6HDAC7HDAC8HDAC9HDAC10HDAC11

Paper: PMC8270587
